Paper: PMC8796118
Gene lists read by software from the paper's tables and supplementary files (Rummagene). Names were converted to human gene symbols, whatever the organism studied; row order is not kept.

Column: mmc3.xls-N-Data_S2N_Different_expressed_genes_between_NiQi_and_YiLi
Caption: a total of 153 windows encompassing 4.66 Mb and 69 protein-coding genes (Figure 1A; **Data S2**)  Data S2. Selective sweeps in horses, related to Figure 1(A) FST values of horse genome and genes overlapped with the windows by top 1% highest; (B) θπ ratio values of horse genome and genes overlapped with the windows by top 1% highest. (C) XPEHH values of horse genome and genes overlapped with the windows by top 1% highest. (D) List of genes in the overlapping regions by top 1% FST, θπ and XPEHH; (E) Gene functional culster of the selected genes; (F) θπ values of genomic regions around gene TBX3; (G) Tajima’D values of genomic regions around gene TBX3; (H) FST values of genomic regions around gene TBX3; (I) List of downloaded samples; Significant Selection in Western ponies (J) and FLBL(K); (L) Dun detect in horses and ponies; (M) Significant SNPs of GWAS result; (N) Different expressed genes between NiQi and YiLi; (O) Haplotype association for TBX3 region(2064-2072kb); (P) GREP regions overlapping with TBX3 gene
Genes (552): A2ML1 ABCA8 ABCG4 ABLIM2 ABO ACHE ACKR2 ACKR3 ACKR4 ACTC1 ADAM28 ADAMTS4 ADAMTS9 ADGRF1 ADGRF5 ADGRL4 ADIRF ADRB1 AFF3 AGAP2 AGPAT4 AIM2 AJAP1 ALDH1A3 ALDOC ALOXE3 ALPL AMPD3 ANGPT2 ANKRD1 ANO1 ANO9 ANPEP APLN APOA1 APOA5 APOLD1 ARAP2 ARC AREG ARHGAP40 ARHGEF19 ARHGEF26 ARHGEF38 ARL5B ART3 ASPA ATG9B ATP10B ATP13A4 ATP1B1 ATP2C2 ATP7A ATP8A1 AVEN AVPR1A B4GALNT3 BARD1 BCL2A1 BCL6B BDH1 BDKRB1 BEAN1 BEND4 BMPER BTNL9 C1QTNF3 CACNA1E CAPS CARD11 CASP10 CASQ2 CATSPERG CBFA2T3 CCL4 CCN4 CCR5 CD164L2 CD2 CD200R1 CD248 CD300LG CD37 CD53 CD55 CD74 CD93 CDC42EP2 CDC42EP3 CDH17 CDK6 CDKL1 CDO1 CDS1 CDSN CENPV CEP170B CFD CGA CGN CGREF1 CHST1 CHST2 CHTF18 CKS2 CLEC14A CMPK2 CNIH3 CNKSR1 CNR2 COL13A1 COL17A1 COLEC10 COLEC11 COLGALT2 CORO1A CORO2A COX4I2 CPA2 CPA4 CPLX3 CRACDL CRISP3 CRLF1 CRYBG2 CRYM CSF3 CTBS CXCL1 CXCL12 CXCL8 CYP27A1 CYP2W1 CYTIP DCLK3 DDIT4L DEGS2 DENND11 DEPTOR DHCR24 DHRS2 DHRS9 DIO3 DIRAS3 DLL4 DMXL2 DNAJC5G DOC2B DOCK9 DOK5 DPEP1 DPT DQX1 DSC2 DTX1 DUOX1 DUSP5 EFNB2 EGFL7 EGLN3 EGR2 EGR3 EHF EMID1 EMP1 ENC1 ENTPD3 EPCAM EPHA1 EPHA6 EPPK1 EREG ESAM ESRP2 EVA1C EVPL EXOC3L1 EXOC3L2 F2RL3 F3 FA2H FAM124B FAM181B FAM184B FHIP1A FHL2 FLT1 FLT4 FMN1 FOXA1 FOXF1 FOXO6 FOXP2 FOXQ1 FRAS1 FZD4 GABRP GDA GDPD2 GFRA1 GGT1 GJA5 GJB3 GK5 GLRB GMFG GNAT3 GP1BA GPA33 GPLD1 GPR174 GPR20 GPR31 GPR39 GPSM3 GREM2 GRM1 GSG1L GUCY1A2 HBEGF HECW2 HHEX HHIPL1 HIGD1B HOXB6 HOXD13 HPGDS HPN HS3ST1 HUS1 ICAM2 IER5L IGF1 IL22RA1 IL6 ILDR2 INKA2 INPP5D IPCEF1 IRF8 ISG15 ISLR ITGA1 ITGAL ITGB6 JAML JCAD KANK3 KBTBD6 KCNJ16 KCNK3 KCNK5 KCNK6 KCNN3 KCNT1 KCNV1 KDR KITLG KLF2 KLF5 KLHDC7A KLK10 KRT17 KRT6B LAD1 LAMA3 LAMB3 LAMC2 LARGE2 LGI2 LIFR LIPH LPO LRP8 LRRC10B LRRC63 LTF LUM LY86 LYL1 MACC1 MAL2 MAMSTR MAP3K8 MAP3K9 MCF2L MDFI MECOM MED12 MEIOSIN MFAP4 MFAP5 MGAT3 MMP9 MNMIP1 MOV10 MPEG1 MPP2 MROH6 MSR1 MST1R MUC1 MUC16 MUC20 MUC4 MXRA5 MYH14 MYL10 MYMX MYO5C MYRF NAALADL2 NAV3 NCAM1 NCCRP1 NDRG4 NECTIN4 NETO1 NEURL1 NHSL3 NKD2 NKPD1 NLGN3 NLGN4X NMUR1 NOTCH4 NOVA2 NPFF NPFFR2 NPR1 NR2F1 NR4A1 NR4A2 NRARP NRG1 NRGN NT5E NUAK2 OASL OLFM2 ORC1 OSBP2 OSMR OTOP3 P4HA3 P4HTM PADI1 PALM3 PAMR1 PANX2 PCLO PCOLCE2 PCP4L1 PCSK5 PDE8B PDPN PDZK1IP1 PER2 PI3 PIK3C2A PIK3CG PKP1 PLAC8 PLCH1 PLCH2 PLCXD1 PLD4 PLD5 PLEKHH1 PLXNA3 POU2F3 PPARGC1B PPFIBP1 PPL PPP1R16B PPP2R2C PPP5C PRELP PREX2 PRKCD PRKCG PROM2 PRR15L PRSS38 PRX PSCA PSORS1C2 PTGS2 PTHLH PTN PTPRCAP PTX3 QRICH2 RAB38 RAPGEFL1 RASGRP2 RASIP1 RASSF2 RBBP8NL RBP5 RCSD1 RDH8 RFLNB RHCG RHPN2 RIPPLY3 RNASE6 ROBO1 ROBO4 RORB RPGRIP1L RRAD RSAD2 RTL5 S100A4 S1PR1 S1PR3 SACK1F SALL1 SAMD15 SASH3 SCARF1 SCGB1A1 SDC3 SEMA3C SEMA4D SEMA7A SERPINB5 SERPINF1 SFRP4 SH2D3C SH2D4A SH3RF2 SH3RF3 SH3TC2 SHROOM2 SIDT1 SLC12A7 SLC16A14 SLC16A9 SLC20A2 SLC26A3 SLC26A4 SLC27A3 SLC2A2 SLC38A1 SLC38A4 SLC4A11 SLC4A4 SLC6A14 SLC6A2 SLC9A2 SLCO5A1 SLIT3 SMAD6 SMARCA1 SMTNL2 SNAI1 SOD3 SORCS2 SOWAHC SOX18 SPACA9 SPINK5 SPOCK1 SPP1 SPRY4 SRCIN1 SRPX2 SSC5D ST6GALNAC1 STARD8 STIL SULF2 SULT4A1 SYNDIG1 SYT13 SYT8 TAL1 TAMALIN TBC1D10C TBC1D16 TBKBP1 TBX3 TBX5 TBXA2R TCF15 TFCP2L1 TFF3 TFPI2 TGFA TGM1 TGM3 THBS3 THSD7A TIAM1 TIMD4 TIMP3 TIPE1 TJP3 TK1 TLR2 TLR5 TLR7 TM4SF18 TM7SF2 TMEM132C TMEM151B TMEM86B TMPRSS2 TMTC4 TNC TNFAIP2 TNFAIP6 TNFRSF8 TNFSF8 TNNI2 TNXB TOR4A TRABD2A TREM2 TRIB2 TRIB3 TRIM29 TRIM63 TRPC3 TRPV3 TRPV4 TSPAN1 TSPAN11 TSPAN12 TTC22 TTC39A TYRP1 UNC13D UNC5B UPK1A UPK1B UPK3B USP43 VCAN VWCE WHRN WNT3 WNT4 WSCD1 YBX2 ZBED8L ZBTB32 ZBTB46 ZIC3 ZNF366
